Gene lists read by software from the paper's tables and supplementary files (Rummagene). Names were converted to human gene symbols, whatever the organism studied; row order is not kept.

Genes (18): ALPP, CHIT1, CNOT11, DLEU7, FOXD4L5, GLO1, METTL25B, PDXDC1, PGM5, PKP3, QNG1, RIC3, RPSA, SELENOW, SERPINI1, SSTR4, VSTM1, ZNF571
Column: 41419_2020_3213_MOESM5_ESM.xlsx-Gene-Gene
Caption: 2. A detailed description of these DMFs was given in Table S4 and Table **S5**  Table S5

Genes (17): ALPK3, ARHGEF4, CACNA2D4, CBLC, CILP2, EXOC3L2, FOXD4L5, GPR25, MFSD6L, MYO7A, NPFFR2, PLXNB2, RTN4RL1, SKOR1, SSTR4, TTBK1, ZIC4
Column: 41419_2020_3213_MOESM5_ESM.xlsx-CPGI-Gene
Caption: 2. A detailed description of these DMFs was given in Table S4 and Table **S5**  Table S5

Genes (723): AAMP, ABCA5, ABCC10, ABCD2, ABCE1, ABHD4, ACADS, ACADSB, ACIN1, ACOT13, ACSS1, ACTR6, ADAM15, AFG2A, AGTRAP, AIMP1, AK9, AKAP8, AKT1S1, ALAD, ALDH7A1, ALG1L2, ALPP, AMIGO1, AMN1, ANKRD12, ANKRD42, ANKRD53, ANP32E, AP4B1, APBB1, APBB1IP, APCDD1, APLP2, APOBEC3D, APOE, APPBP2, APTX, ARFIP1, ARHGAP27, ARHGAP5, ARMC5, ASB16, ASB7, ASNSD1, ATG12, ATP5PD, AURKA, AURKAIP1, AURKB, AZU1, B3GAT1, BCLAF1, BLTP2, BLTP3A, BPGM, BRPF1, BRPF3, BZW2, C11orf58, C15orf62, C2orf80, C3orf62, C4orf33, C5AR2, C8orf58, C9orf50, CABYR, CAGE1, CARD14, CARF, CARHSP1, CARNMT1, CBX6, CBY3, CCDC159, CCDC186, CCDC28B, CCDC42, CCDC97, CCKBR, CCND2, CCSER2, CD19, CD2AP, CD300A, CD34, CD48, CD53, CD79B, CDC37, CDCA5, CDCA8, CDHR1, CDK5RAP1, CDKN3, CDNF, CEBPE, CELF2, CENPK, CENPQ, CEP152, CEP57L1, CEP70, CEP78, CEP83, CEPT1, CERS5, CES1, CFAP20DC, CFAP300, CFAP53, CFAP70, CFLAR, CHST12, CIART, CIRSR, CKMT2, CLCN3, CLUL1, CNOT11, CNOT2, COA6, COL9A1, COMMD10, COP1, COPS7A, COQ10B, COQ8B, COTL1, COX6C, CRACR2A, CUL7, CXCL14, CYB5B, CYLD, CYP11A1, CYRIB, DAAM1, DARS1, DBNL, DCAF8, DDO, DDX27, DDX41, DDX42, DDX49, DDX60L, DENND11, DGKD, DGKH, DHX9, DIRAS3, DISP1, DNAJC13, DNAJC19, DNM1L, DPH6, DPM1, DPY19L3, DRAM2, DUS3L, DVL3, DYNC1I2, DYNC2LI1, E2F3, ECHS1, EFHC1, EGFR, EIF2B4, ELOF1, ELOVL5, EMC10, EMG1, EMILIN1, EML2, ERAP2, ERLIN2, ERP44, ESR1, ESRRA, EXOC1, EXOSC8, EXPH5, EYA4, FABP7, FAM120AOS, FAM13C, FAM20B, FAM229B, FANK1, FAP, FAR2, FARSB, FASTKD2, FASTKD4, FBXO15, FBXO22, FBXO4, FBXO46, FDFT1, FGF14, FICD, FKBP1B, FLCN, FOSB, FPGS, FUT6, FYTTD1, GABRA2, GALNT10, GANC, GDAP1L1, GDPD1, GEMIN8, GEN1, GFAP, GHRL, GINS4, GJA4, GLO1, GLOD4, GLRB, GLRX, GLS, GMFG, GNB5, GNE, GNPTAB, GPATCH2, GPATCH2L, GPD2, GPHRB, GPR137C, GPR149, GRHL1, GRIP2, GRSF1, GSTCD, GTF3C3, GTF3C5, GULP1, HADHB, HDAC11, HEATR5B, HIBADH, HIGD2B, HIRIP3, HNRNPD, HNRNPM, HOXA5, HS1BP3, HSBP1L1, HSD11B2, HSPA9, HTR3A, HTRA4, HVCN1, HYAL1, IAH1, IARS1, IDH1, IER3IP1, IFFO1, IFI27L1, IFI44, IL1RAP, ILK, INCENP, INPP5F, INPP5K, INTS12, INTS2, IRAK4, IRF2BP1, ITPRIP, JDP2, JOSD2, JPH1, KATNAL1, KCNA2, KCNJ9, KCTD10, KDM4A, KHDRBS2, KIAA0586, KIAA0825, KLHL12, KPNA1, KPNA4, KRABD2, KRT17, KRTAP10-9, LAD1, LCA5, LCLAT1, LDAH, LDHA, LENG1, LENG8, LGALS1, LGALS9, LIMCH1, LIPG, LMBR1, LNP1, LPCAT4, LPGAT1, LRFN5, LRRC49, LRRIQ3, LSG1, LYPLA1, LYPLA2, LZTFL1, LZTS2, MAEL, MAGOH, MAP2K5, MAPRE2, MATN1, MBOAT1, MCM7, MED20, MED22, MED7, MEIG1, METTL14, METTL25B, METTL27, MKRN1, MLF1, MME, MOBP, MPL, MPO, MPZL2, MRAS, MRPL14, MRPL39, MRPL42, MRPL47, MRPL55, MRPS17, MRPS5, MRPS9, MTAP, MTBP, MTFR2, MTMR10, MYL11, MYRIP, MZB1, MZF1, NAF1, NAIF1, NBR1, NCCRP1, NDP, NDUFAF2, NDUFV1, NEK11, NEURL4, NFASC, NFE2, NFE2L1, NFKBID, NGDN, NIFK, NIPAL3, NKIRAS1, NOL4L, NOL9, NOS3, NOTCH2, NPHP3, NTF4, NUAK2, NUCB1, NUDT6, NUFIP1, NUP107, NUP214, NUP43, NUP50, OAS2, OAZ2, OGFOD2, OPTN, OXCT2, OXLD1, OXSR1, P2RY2, PA2G4, PAAF1, PAIP2B, PALS1, PANK3, PARP4, PARVG, PCDHGA5, PCGF2, PDCD11, PDE5A, PDK2, PDS5B, PECR, PEF1, PEX11A, PEX13, PEX5L, PFDN2, PFKM, PGBD2, PGBD4, PGM5, PHF14, PHF2, PHF24, PHF7, PHGDH, PIGG, PIGN, PLD6, PLEKHH1, PLEKHJ1, PLGRKT, PLK1, PLS1, PM20D1, PMEL, PNPLA6, POLB, POLQ, POLR2G, POLR3A, POU2F3, PPCDC, PPDPF, PPFIA2, PPFIBP1, PPID, PPIH, PPP1R42, PPP6C, PRCP, PRELID3A, PRKAA2, PRKAG2, PRKCB, PRMT5, PROSER3, PROX1, PRPF39, PSG11, PSMB3, PSMC4, PSMD6, PTPRC, PXN, PYM1, QNG1, RAB11FIP5, RAB38, RAB3GAP1, RAB3GAP2, RAB3IP, RAD17, RAD51, RAD51C, RAF1, RALGAPA1, RASSF8, RBM12B, RBM43, RBM46, RBM8A, RBP5, RC3H2, RERE, RFESD, RFX5, RGL1, RGS5, RHD, RIC3, RINT1, RIPK4, RMDN2, RNASEL, RNF111, RNF14, RNF180, RNF6, RPGRIP1, RPL13A, RPL26, RPL26L1, RPL34, RPL35, RPL38, RPL4, RPL6, RPL7L1, RPP30, RPS3, RPSA, RRM2B, RSPRY1, RTN4IP1, RTTN, RUNX1, S100A13, SACK1D, SALL3, SAMD4A, SAP30BP, SAXO4, SCAMP3, SCIN, SCLT1, SCN10A, SDF2, SEC14L1, SELENOT, SEMA4B, SEMA6D, SENP7, SERHL2, SERPING1, SERPINI1, SF3B3, SF3B6, SGO1, SGSH, SHQ1, SHROOM4, SLAMF8, SLC16A7, SLC19A3, SLC1A3, SLC25A13, SLC25A19, SLC25A3, SLC30A6, SLC35D4, SLC35F5, SLC37A1, SLC38A1, SLC41A3, SLC4A11, SLC4A3, SLC6A7, SLC71A2, SLFN12L, SMUG1, SNRNP35, SNX19, SPARC, SPATA13, SPATA2, SPC24, SPDL1, SPICE1, SPMIP4, SPMIP8, SPOCD1, SPSB4, SRBD1, SREK1, SRFBP1, SRRT, SRSF5, SS18L1, SSBP1, STAM, STMND1, STRA6, STXBP5, STYK1, SULF1, SUOX, SURF6, SWI5, SWT1, SYDE1, TAF1A, TAF1B, TAF8, TAPBPL, TBC1D9, TENT4A, TENT5C, TFB2M, TGDS, TGFBI, TGOLN2, THADA, THBS4, THOC7, TIA1, TJAP1, TM6SF2, TMBIM6, TMCO1, TMED1, TMEM107, TMEM109, TMEM126B, TMEM220, TMEM250, TMEM26, TMEM263, TMEM272, TMEM43, TMEM68, TMEM74, TMX2, TNFAIP3, TNFAIP8, TNFRSF1A, TNFSF9, TNIP3, TNNI3, TNRC6A, TOGARAM1, TOP1, TOP2A, TPCN1, TPRKB, TRAIP, TRAM2, TRAPPC6B, TRIM17, TRIM38, TRIM46, TRIP4, TRMT11, TRPS1, TSG101, TSLIG1, TTC23, TTC4, TTF1, TTF2, TTI1, TTLL4, TUBD1, TUFM, TVP23B, UBA6, UBE2D4, UBXN11, UBXN8, UGDH, UGGT1, UMODL1, UNK, UQCC3, URI1, VASH1, VILL, VPS72, VSIG8, VWA5A, WASHC3, WBP11, WBP4, WDR24, WDR35, WDR87, WDTC1, XKR7, YEATS4, YIPF5, YWHAZ, ZACN, ZBTB1, ZBTB42, ZBTB5, ZBTB8B, ZDHHC6, ZER1, ZKSCAN3, ZMAT3, ZMYM6, ZNF107, ZNF132, ZNF148, ZNF253, ZNF260, ZNF264, ZNF28, ZNF292, ZNF350, ZNF354A, ZNF414, ZNF430, ZNF433, ZNF446, ZNF462, ZNF510, ZNF559, ZNF582, ZNF589, ZNF619, ZNF623, ZNF639, ZNF665, ZNF700, ZNF724, ZNF736, ZNF768, ZNF783, ZNF785, ZNF790, ZNF821, ZNF843, ZNF860, ZNF90, ZNF91, ZNHIT6, ZSCAN25
Column: 41419_2020_3213_MOESM4_ESM.xlsx-Gene-Gene
Caption: MDS progression (Fig. 2). A detailed description of these DMFs was given in Table **S4**  Table S4

Paper: PMC7679421
